Source: Rummagene, which extracts columns of genes from supplementary tables. Genes are given as human symbols even where the study used another organism, and not in the table's order.

Genes (7): SIRT6, SIRT4, SIRT7, SIRT5, SIRT3, SIRT1, SIRT2
Column: ad-16-4-2036.nxml-Table_1-Distribution_and_Targets_of_Sirtuins

Paper: PMC12221397
